Paper: PMC4558763
Gene lists read by software from the paper's tables and supplementary files (Rummagene). Names were converted to human gene symbols, whatever the organism studied; row order is not kept.

Column: 12934_2015_Article_316.nxml--Primer_name
Caption: ATscFv were amplified by polymerase chain reaction (PCR) using the primer set in Table **1**  Primers for the target proteins cloningF1R1F2R2F3R3F4R4F5R5F6R6F7R7F8R8
Genes (9): F5 F2 CD1D F8 F7 ATP5PF CD1C CD1A F3
